Gene lists read by software from the paper's tables and supplementary files (Rummagene). Names were converted to human gene symbols, whatever the organism studied; row order is not kept.

Genes (14): B4GALT1 CANT1 CMPK1 GALE GALK1 GALT HK1 LALBA NME2 PGM1 SLC2A1 SLC2A9 SLC35A2 UGP2
Column: pone.0067531.s009.xlsx-Lactose_Synthesis-HGNC_symbol
Caption: robustly expressed (FPKM >0.5) but not significantly changed between colostral and transitional lactation ( **Data set S4**)  Insulin signaling and lactose synthesis pathway gene sets, their FPKM values at each lactation stage, and whether upregulated, downregulated or unchanged between stages. (XLSX)  Click here for additional data file

Genes (14): B4GALT1 CANT1 CMPK1 GALE GALK1 GALT HK1 LALBA NME1-NME2 PGM1 SLC2A1 SLC2A9 SLC35A2 UGP2
Column: pone.0067531.s009.xlsx-Lactose_Synthesis-Ensembl_Gene_ID

Genes (71): ACACB AKT1 ARAF BAD CALM2 CBLB CRK EIF4E2 EIF4EBP1 ELK1 EXOC7 FASN FBP1 FLOT2 FOS FOXO1 G6PC1 GRB2 GSK3B GYS1 HK1 HRAS IGF2R IGFBP1 IGFBP2 IKBKB INPP5K INPPL1 INS INSR IRS2 JUN LIPE MAP2K2 MAP3K13 MAPK3 MAPK9 MKNK2 MTOR PCK2 PDE3B PDPK1 PIK3R2 PKM PPARGC1A PPP1CB PRKAG1 PRKAR1A PRKCZ PTPN1 PTPRF PYGB RAPGEF1 RHEB RHOQ RPS6 RPS6KB2 RPTOR SH2B2 SHC1 SLC2A1 SLC2A4 SLC2A9 SOCS3 SORBS1 SOS2 SREBF1 TRIB3 TRIP10 TSC1 TSC2
Column: pone.0067531.s009.xlsx-Insulin_Signaling-HGNC_symbol; pone.0067531.s009.xlsx-Insulin_Signaling-Ensembl_Gene_ID; pone.0067531.s009.xlsx-Insulin_Signaling-GeneID

Genes (15): ACTB AKT1 CSN2 CSN3 EIF4EBP1 FLOT2 INSR IRS2 LALBA PGM1 PIK3R2 PPP1CB PTPRF SSH3 UGP2
Column: pone.0067531.s010.xlsx-Table-Dataset_S6_Description_of_genes_TaqMan_assay_positions_and_accession_numbers_for_qPCR_validation
Caption: and PTPRF. Details on the primer probes sets for these genes are provided in **Dataset S5**  Details on primer probes sets for PCR assay. (XLSX)  Click here for additional data file

Paper: PMC3702532
